Paper: PMC13743639
Source: Rummagene, which extracts columns of genes from supplementary tables. Genes are given as human symbols even where the study used another organism, and not in the table's order.

Column: v1.xml-Table_1-Gene
Genes (36): ADORA2B, ASPRV1, CENPV, CHRFAM7A, CHRNA7, CYP4B1, CYP4Z1, DEPTOR, DLX3, DSP, ELF5, FUBP1, GOLGA8R, GSDMA, GSDMB, HIP1, IBA57, IFNAR1, IFNAR2, INTS12, KIF16B, KREMEN1, NPNT, NUTM2B, ORMDL3, RAB2A, RFTN2, SFTPA2, SLC9A3, SNRPD2, TDRD10, TOMM7, TULP2, WNT3, ZNF778, ZSWIM7

Column: v1.xml-Table_1-Probe
Genes (35): ADORA2B, CENPV, CHRFAM7A, CHRNA7, CYP4B1, CYP4Z1, DEPTOR, DLX3, DSP, ELF5, FUBP1, GOLGA8R, GSDMA, GSDMB, HIP1, IBA57, IFNAR1, IFNAR2, INTS12, KIF16B, KREMEN1, NPNT, NUTM2B, ORMDL3, RAB2A, RFTN2, SFTPA2, SLC9A3, SNRPD2, TDRD10, TOMM7, TULP2, WNT3, ZNF778, ZSWIM7
